Gene lists read by software from the paper's tables and supplementary files (Rummagene). Names were converted to human gene symbols, whatever the organism studied; row order is not kept.

Genes (26): ADAM9 AGAP3 AGR2 ANKS4B ATP2A2 AXL CREB3L1 EIF2AK3 GPX7 GSK3B MBTPS1 MSRB1 NCK1 NDUFA6 NDUFS2 PDK2 PON2 PYCR1 SCAMP5 SELENOS SETX TAT TPM1 TRAF2 UBA5 VRK2
Column: mmc1.pdf-0-Unnamed_0; mmc2.pdf-47-Unnamed_0

Genes (23): ATF4 ATOX1 CASP4 CCS CRYGD CXCL8 DERL1 ERN2 KCNC2 LPO MBL2 NAPRT NFKB1 OLR1 P4HB PDIA3 PLEKHA1 RNF183 SELENOP SGK2 SOD3 TMX1 USP19
Column: mmc1.pdf-0-Unnamed_3; mmc2.pdf-47-Unnamed_3

Genes (22): CHAC1 CREB3L2 CYGB ERCC8 ERP27 GLRX2 GPX5 JAK2 JUN MDM2 NR4A2 NUDT1 OXSR1 PDIA2 PDIA4 PTPRK PXN RNF139 SFTPC THBS4 TXNL1 VCP
Column: mmc1.pdf-0-Unnamed_4; mmc2.pdf-47-Unnamed_4

Genes (22): ANXA1 BCAP31 CAT COQ7 CPEB2 EDN1 EZH2 FICD FOS IDH1 LCN2 MB MMP3 PDIA6 PPP2CB PRKN RHBDD1 SIRT2 SLC23A2 SYVN1 UBQLN1 UBXN6
Column: mmc1.pdf-0-Unnamed_5; mmc2.pdf-47-Unnamed_5

Genes (23): AIFM1 CD38 CDK5RAP3 CHUK CREB3L3 ERCC1 ERLEC1 ERN1 ERP44 LCK LONP1 MAPK7 NEIL1 PDGFRB PIK3R1 PLK3 PPARGC1A SEC16A SPHK1 STK25 TRPM2 TXN2 UFM1
Column: mmc1.pdf-0-Unnamed_6; mmc2.pdf-47-Unnamed_6

Genes (24): AKR1C3 BRSK2 CHRNA4 DAB2IP ETFDH GSR HMOX1 KLF2 MBTPS2 PDLIM1 PPP1R15B PSIP1 PTGS2 QRICH1 RAD52 RASGRF1 RCAN3 S100A7 SELENOK SOD2 STX2 TTC23L XBP1 ZNF580
Column: mmc1.pdf-0-Unnamed_8; mmc2.pdf-47-Unnamed_8

Genes (12): ABL1 ANGPTL7 CYCS CYP1B1 GNAO1 IL18BP IPCEF1 NR4A3 PRDX1 PRDX2 STAT1 TRPC6
Column: mmc1.pdf-1-SNCA; mmc2.pdf-48-SNCA

Genes (12): AREG CDK2 DUOX1 FER GCLC HP NFE2L1 PSEN1 PTPRN SCARA3 SELENOK TACR1
Column: mmc1.pdf-1-ALDH3B1; mmc2.pdf-48-ALDH3B1

Paper: PMC10982971
